Paper: PMC6381150
Gene lists read by software from the paper's tables and supplementary files (Rummagene). Names were converted to human gene symbols, whatever the organism studied; row order is not kept.

Column: 41408_2019_182_MOESM1_ESM.docx-2-Supplementary_Table_4
Caption: We identified **1**  Supplementary material
Genes (61): PIM1, PIM3, PTPN11, AKT1, GRB2, CRBN, CDK4, PIK3CG, PIK3R2, PIK3CA, IL6R, STAT3, KDM6A, AKT3, IL6, PSMG2, IKZF1, CD38, KRAS, PSMB5, PSMD1, IKZF3, BIRC3, PIK3R1, FGFR3, EGFR, IGF1R, BIRC2, CUL4A, RB1, IRF4, BRAF, IDH2, NRAS, PIM2, TENT5C, PSMA1, CXCR4, NFKB2, TGFBR2, B2M, ATM, IDH1, CDKN1B, TP53, XBP1, MYD88, JAK2, MYC, CDK7, NSD2, CDKN2A, IFNGR2, CCND1, DIS3, NR3C1, TRAF3, IDH3A, TLR4, CUL4B, AKT2
